Paper: PMC8656435
Source: Rummagene, which extracts columns of genes from supplementary tables. Genes are given as human symbols even where the study used another organism, and not in the table's order.

Column: main.pdf-40-State
Genes (6): ADK, AQP1, CASP4, ID1, MCAT, MTR
